Source: Rummagene, which extracts columns of genes from supplementary tables. Genes are given as human symbols even where the study used another organism, and not in the table's order.

Genes (1781): A1BG A2M AAMDC ABCA13 ABCB1 ABHD14B ABI1 ABI3BP ACAA2 ACADL ACAN ACE ACLY ACO1 ACO2 ACOT7 ACP1 ACP3 ACP5 ACSL1 ACTA2 ACTB ACTN1 ACTN3 ACTN4 ACTR1A ACTR2 ACTR3 ACY1 ACYP1 ADA2 ADAM10 ADAM9 ADAMDEC1 ADAMTS13 ADAMTS2 ADAMTS8 ADAMTSL2 ADAMTSL4 ADD1 ADD2 ADGRE5 ADGRF5 ADGRG2 ADGRG6 ADGRL4 ADH1A ADH1B ADH4 ADH5 ADIPOQ ADISSP ADSS2 AEBP1 AFM AFP AGA AGFG2 AGR3 AGRN AGT AGXT AHCY AHNAK AHSA1 AHSG AHSP AIFM1 AK1 AK2 AKAP12 AKR1B10 AKR7A2 ALAD ALB ALCAM ALDH16A1 ALDH1A1 ALDH9A1 ALDOA ALDOB ALDOC ALOX15 ALOX5AP ALPL ALYREF AMBP AMDHD1 AMH AMY1B AMY2A ANG ANGPTL3 ANGPTL6 ANGPTL8 ANK1 ANKRD26 ANP32B ANPEP ANTXR1 ANTXR2 ANXA1 ANXA11 ANXA3 ANXA4 ANXA5 ANXA6 ANXA7 AOC3 AP1B1 AP2A1 AP2B1 AP3B1 APCS APEH APEX1 APLP1 APLP2 APMAP APOA1 APOA2 APOA4 APOA5 APOB APOBR APOC1 APOC2 APOC3 APOC4 APOD APOE APOF APOH APOL1 APOM APP APRT ARCN1 ARF3 ARF4 ARF5 ARF6 ARG1 ARHGAP1 ARHGAP18 ARHGAP45 ARHGDIA ARHGDIB ARL3 ARL8A ARMH4 ARPC1B ARPC2 ARPC3 ARPC4 ARPC5 ARSA ARSG ART3 ASAH1 ASGR2 ASL ASPN ASPSCR1 ATCAY ATF6 ATF6B ATIC ATL3 ATP1A1 ATP1B1 ATP2A2 ATP5F1A ATP5F1B ATP5IF1 ATP6V1A ATP6V1B2 ATRN AXDND1 AXL AZGP1 AZU1 B2M B3GNT2 B3GNT7 B3GNT8 B4GALT1 B4GALT5 B4GAT1 BASP1 BAX BCAM BCAP31 BCHE BDNF BHMT BID BIN2 BLMH BLVRA BLVRB BMP1 BMP10 BNIP3L BPGM BPI BPIFB1 BSG BST1 BTD BTK C16orf54 C1QA C1QB C1QC C1QTNF3 C1QTNF5 C1R C1RL C1S C1orf56 C2 C3 C4A C4B C4BPA C4BPB C5 C6 C6orf120 C7 C8A C8B C8G C9 CA1 CA2 CA3 CA6 CAB39 CACHD1 CACNA2D1 CACYBP CADM1 CADM2 CALD1 CALM1 CALR CALU CAMK1 CAMP CAND1 CANX CAP1 CAPG CAPN1 CAPN2 CAPNS1 CAPZA1 CAPZB CARHSP1 CASP14 CAST CAT CAVIN2 CBLN4 CBR1 CBS CBX1 CCDC126 CCDC138 CCL14 CCL15 CCL18 CCN2 CCN3 CCN5 CCS CCT2 CCT3 CCT4 CCT5 CCT6A CCT7 CCT8 CD109 CD14 CD163 CD177 CD226 CD248 CD300A CD33 CD36 CD44 CD46 CD48 CD55 CD59 CD5L CD84 CD93 CD96 CD99 CD99L2 CDC37 CDC42 CDC5L CDH1 CDH11 CDH13 CDH15 CDH2 CDH23 CDH5 CDH6 CDHR2 CDHR5 CDON CDV3 CEACAM1 CEMIP CEMIP2 CENPF CES1 CES2 CETP CFB CFD CFH CFHR1 CFHR2 CFHR3 CFHR4 CFHR5 CFI CFL1 CFP CGREF1 CHAD CHGA CHGB CHI3L1 CHID1 CHL1 CHMP4B CHST3 CILP2 CKAP5 CKB CKM CLC CLEC11A CLEC1B CLEC3B CLEC4M CLIC1 CLIC4 CLINT1 CLIP2 CLSTN1 CLTC CLU CMPK1 CNDP1 CNN2 CNPY2 CNPY3 CNTFR CNTN1 CNTN3 CNTN4 CNTN6 COCH COL10A1 COL11A1 COL11A2 COL12A1 COL14A1 COL15A1 COL18A1 COL1A1 COL1A2 COL2A1 COL3A1 COL4A2 COL4A6 COL5A1 COL5A2 COL6A1 COL6A2 COL6A3 COL6A6 COL9A1 COLEC10 COLEC11 COLEC12 COMP COPA COPB2 COPG1 CORO1A CORO1B CORO1C COTL1 COX4I1 COXFA4 CP CPB2 CPN1 CPN2 CPNE1 CPNE3 CPPED1 CPQ CR1 CR2 CREBRF CRELD1 CRHBP CRISP3 CRKL CRLF3 CRP CRTAC1 CRYZ CS CSF1 CSF1R CSF3R CSK CSNK2A1 CSPG4 CSPG5 CSRP1 CST3 CST6 CSTA CSTB CTBS CTHRC1 CTNNB1 CTPS2 CTSA CTSB CTSC CTSD CTSF CTSG CTSH CTSL CTSS CTSW CTSZ CTTN CUTA CXADR CXCL16 CYB5R3 CYC1 CYCS CYFIP1 DAG1 DAPP1 DARS1 DBH DBI DBNL DCAKD DCBLD1 DCD DCN DCXR DDAH2 DDOST DDR1 DDT DDX1 DDX17 DDX19A DDX39B DDX46 DEPDC5 DHX16 DHX9 DIAPH1 DKK3 DLD DLGAP5 DLK1 DLST DMKN DMP1 DMRT2 DMTN DNAH5 DNAJB11 DNAJB2 DNAJB6 DNASE1 DNM1L DNPEP DOK2 DOK3 DPEP2 DPM3 DPP10 DPP4 DPT DPYSL2 DSC1 DSC2 DSC3 DSG1 DSG2 DSP DSPP DSTN DTD1 DUSP23 DUSP3 DYNC1H1 DYTN ECE1 ECI1 ECM1 ECM2 EEF1A1 EEF1B2 EEF1D EEF1G EEF2 EFEMP1 EFEMP2 EFHD2 EFNB1 EFNB2 EGFR EHD1 EHD3 EIF2S1 EIF3A EIF3B EIF3D EIF3H EIF4A1 EIF4B EIF4E EIF4G1 EIF4H EIF5 EIF5A ELANE ELAVL1 ELOC EMD EMILIN1 EMILIN3 EML2 ENDOD1 ENG ENO1 ENO2 ENO3 ENPEP ENPP1 ENPP2 ENTPD5 ENTREP1 EPB41 EPB42 EPDR1 EPHA1 EPHA4 EPHB2 EPHB4 EPS15L1 EPX ERAP1 ERAP2 ERGIC1 ERP29 ERP44 ESAM ESYT1 EXT1 EXT2 EXTL2 EZR F10 F11 F11R F12 F13A1 F13B F2 F5 F7 F8 F9 FABP1 FABP4 FABP5 FABP6 FAH FAM177A1 FAM20C FAM3C FAP FASN FAT1 FAT4 FBLN1 FBLN5 FBN1 FBP1 FCGBP FCGR3A FCGR3B FCN1 FCN2 FCN3 FCRL5 FDPS FEN1 FERMT3 FETUB FGA FGB FGFBP2 FGFR1 FGFR4 FGG FGL1 FGL2 FHL1 FHOD1 FILIP1L FITM1 FKBP1A FKBP2 FKBP3 FLG FLG2 FLNA FLNB FLNC FLOT1 FLOT2 FLT4 FMOD FN1 FOLR2 FSCN1 FSTL1 FSTL3 FTH1 FTL FUBP1 FUCA1 FUCA2 FUT8 FYB1 G3BP1 G6PD GAA GABARAP GAL3ST4 GALM GALNS GALNT1 GALNT2 GALNT5 GALNT7 GANAB GAPDH GAPVD1 GAS6 GASK1B GBA1 GBE1 GC GCA GCLC GDA GDF2 GDI1 GDI2 GFPT1 GFRA1 GGCT GGH GGT1 GGT5 GKN1 GLA GLB1 GLG1 GLIPR2 GLO1 GLOD4 GLRX GLRX3 GLUD1 GM2A GMFG GNAI2 GNAS GNB1 GNPTG GNS GOLIM4 GOLM1 GOLM2 GOT1 GOT2 GP1BA GP1BB GP5 GP6 GP9 GPC1 GPD1 GPI GPLD1 GPNMB GPT GPX1 GPX3 GPX4 GRAP2 GRB2 GRN GSN GSPT1 GSR GSS GSTA2 GSTM1 GSTO1 GSTP1 GUSB GXYLT1 H1-4 H1-5 H2AZ1 H2BC12 H4C9 H6PD HABP2 HAGH HAPLN1 HAVCR2 HBA1 HBB HBD HBE1 HBG1 HBG2 HCLS1 HDGF HEBP1 HEG1 HEXA HEXB HFE HGFAC HGS HINT1 HK3 HLA-A HLA-B HLA-C HLA-DPA1 HLA-DRA HMCN1 HMCN2 HMGB1 HMGB2 HMGCS1 HMGN2 HNRNPA0 HNRNPA1 HNRNPA2B1 HNRNPA3 HNRNPD HNRNPH1 HNRNPK HNRNPL HNRNPM HNRNPR HNRNPU HP HP1BP3 HPCAL1 HPD HPN HPR HPRT1 HPSE HPX HRG HRNR HS6ST3 HSD11B1 HSD17B8 HSP90AA1 HSP90AB1 HSP90B1 HSPA13 HSPA1A HSPA4 HSPA5 HSPA6 HSPA8 HSPB1 HSPD1 HSPE1 HSPG2 HTRA1 HYAL1 HYOU1 IBTK ICAM1 ICAM2 ICAM3 ICOSLG IDE IDH1 IDH2 IDH3B IDS IGDCC4 IGF1 IGF2 IGF2R IGFALS IGFBP1 IGFBP2 IGFBP3 IGFBP4 IGFBP5 IGFBP6 IGFBP7 IGLL5 IHH IL13RA1 IL18BP IL1R2 IL1RAP IL37 IL6R IL6ST ILF2 ILF3 ILK IMPA1 IMPG2 INF2 INHBC IPO5 IQGAP1 IQGAP2 ISLR ISOC1 IST1 ITGA1 ITGA11 ITGA2 ITGA2B ITGA3 ITGA4 ITGA5 ITGA6 ITGA7 ITGA9 ITGAM ITGB1 ITGB2 ITGB3 ITIH1 ITIH2 ITIH3 ITIH4 ITIH5 ITLN1 IVL JAG1 JAML JCHAIN JUP KALRN KATNAL2 KCTD12 KDR KIF27 KIF2A KIF5B KIT KLK11 KLKB1 KNG1 KPRP KRT1 KRT10 KRT13 KRT14 KRT16 KRT17 KRT18 KRT2 KRT33A KRT4 KRT5 KRT6A KRT6B KRT72 KRT77 KRT78 KRT80 KRT85 KRT9 KRTDAP L1CAM LAMA2 LAMA3 LAMA4 LAMB1 LAMB2 LAMC1 LAMP1 LAMP2 LAP3 LASP1 LBP LCAT LCN1 LCN2 LCP1 LCP2 LDHA LDHB LDLR LECT2 LEP LEPR LGALS1 LGALS3 LGALS3BP LGALS7 LGALSL LGMN LILRA2 LILRA3 LILRB5 LIMS1 LIPA LIPC LMAN1 LMAN2 LMNA LMNB1 LOC102724971 LOXL3 LPA LPL LPP LRBA LRG1 LRP1 LRP1B LRRC59 LRRFIP1 LRRN1 LRTM2 LSAMP LSM3 LSP1 LSR LTA4H LTBP1 LTBP2 LTBP4 LTF LUC7L2 LUM LY6G6F LYN LYPD3 LYPLA1 LYPLAL1 LYVE1 LYZ MACROH2A2 MADCAM1 MAN1A1 MAN1C1 MAN2A1 MAN2A2 MAN2B1 MAN2B2 MANBA MANF MANSC1 MAP3K11 MAPK11 MAPKBP1 MAPRE1 MAPRE2 MARCKS MARCKSL1 MARCO MASP1 MASP2 MAT1A MAT2A MAT2B MATN2 MATN3 MATR3 MB MBL2 MBNL2 MBP MCAM MCM4 MDH1 MDH2 MDP1 ME1 MEGF10 MEGF8 MEGF9 MEMO1 MEPE MERTK MESD MET MFAP5 MGAT1 MGAT5 MGP MIA MIA3 MIF MINPP1 MLEC MMP2 MMP7 MMP8 MMP9 MMRN1 MMRN2 MNDA MOB1A MPIG6B MPO MPP1 MPST MPZ MRC1 MRC2 MSN MST1 MTHFD1 MTPN MTTP MUC1 MXRA5 MXRA7 MXRA8 MYCT1 MYDGF MYH10 MYH3 MYH9 MYL1 MYL12A MYL6 MYL9 MYLK MYOC MYRF NAA10 NACA NAGA NAGK NAGLU NAGPA NAP1L1 NAPA NAPRT NBL1 NCAM1 NCAM2 NCAN NCCRP1 NCF1 NCF2 NCK2 NDST1 NECTIN1 NECTIN2 NEDD4 NEDD8 NEGR1 NEK9 NELL2 NENF NEO1 NEXN NHERF1 NICOL1 NID1 NID2 NIF3L1 NIT2 NME1 NME3 NOMO3 NONO NOTCH1 NOTCH2 NOTCH3 NOTCH4 NOTUM NPC2 NPEPPS NPM1 NPTX2 NQO2 NRCAM NRGN NRP1 NRP2 NSD1 NSFL1C NT5E NTM NUCB1 NUCB2 NUDC NUDT2 NUDT21 NUDT3 NUP188 NUTF2 OAF OAT OGDH OGN OIT3 OLA1 OLFM1 OLFM2 OLFM4 OLFML3 OMD OPTN ORM1 ORM2 OSCAR OSMR OSTF1 OTC OTUB1 OXSR1 P4HA1 P4HB PA2G4 PABPC1 PADI2 PADI4 PAFAH1B1 PAFAH1B2 PAM PANK4 PAPLN PARK7 PARVB PCBP1 PCBP2 PCDH1 PCDH12 PCDH18 PCDH9 PCDHGC3 PCK2 PCMT1 PCNP PCOLCE PCOLCE2 PCSK6 PCSK9 PCYOX1 PDAP1 PDCD1LG2 PDCD6IP PDE3A PDE4DIP PDE5A PDGFA PDGFRB PDIA3 PDIA4 PDIA5 PDIA6 PDLIM1 PDLIM5 PDLIM7 PDXK PEAK1 PEAR1 PEBP1 PEBP4 PECAM1 PEPD PF4 PF4V1 PFKL PFKM PFN1 PGAM1 PGD PGK1 PGLS PGLYRP1 PGLYRP2 PGM1 PGM2 PHB2 PI16 PIGR PIK3IP1 PIP PIPOX PKHD1L1 PKLR PKM PKP1 PLA1A PLA2G12B PLA2G15 PLA2G7 PLBD1 PLD3 PLEC PLEK PLG PLIN3 PLOD3 PLP1 PLP2 PLS3 PLTP PLXDC2 PLXNA1 PLXNB1 PLXNB2 PLXNB3 PLXND1 PM20D1 PNP PNPLA8 PODXL POF1B POMGNT1 PON1 PON3 POSTN PPBP PPIA PPIB PPID PPP1CA PPP1R12A PPP1R7 PPP2R1A PPP3CA PRAP1 PRB3 PRCP PRDX1 PRDX2 PRDX5 PRDX6 PREP PRG2 PRG3 PRG4 PRH1 PRIM2 PRKAR1A PRKAR2A PRKCSH PRNP PROC PROCR PROS1 PROZ PRPF8 PRR4 PRRC1 PRRT3 PRSS1 PRSS2 PRSS3 PRTN3 PRUNE1 PSAP PSAT1 PSD3 PSMA1 PSMA2 PSMA3 PSMA5 PSMA6 PSMA7 PSMB1 PSMB2 PSMB4 PSMB5 PSMB6 PSMB7 PSMB8 PSMC1 PSMC3 PSMC5 PSMD11 PSMD14 PSMD7 PSMD9 PSME1 PSTPIP2 PTBP1 PTGDS PTGES3 PTGR1 PTK2 PTK7 PTMA PTMS PTPA PTPN6 PTPRB PTPRC PTPRD PTPRF PTPRG PTPRJ PTPRK PTPRM PTPRS PTPRZ1 PTX3 PVR PXDN PXK PYCARD PYGB PYGL PZP QDPR QSOX1 QSOX2 RAB11A RAB14 RAB15 RAB1A RAB21 RAB27B RAB2A RAB32 RAB33B RAB3C RAB5C RAB6A RAB6B RAB7A RAB8A RABGEF1 RABL3 RAC1 RAC2 RACK1 RAD23A RAD23B RALB RAN RANBP3 RAP1B RARRES2 RARS1 RASGRP2 RBM39 RBP3 RBP4 RCN1 RDX RECK REG1A RELA RELN RET RETN RGMA RGS10 RGS18 RHCE RHOA RIDA RNASE1 RNASE2 RNASE3 RNASE4 RNASE6 RNASET2 RNF123 RNH1 RNPEP ROBO1 ROBO4 ROCK1 ROR1 RPIA RPL10 RPL10A RPL12 RPL13 RPL13A RPL14 RPL15 RPL18 RPL19 RPL22 RPL23A RPL26 RPL3 RPL32 RPL35 RPL37A RPL39 RPL6 RPL7A RPLP2 RPS10 RPS11 RPS14 RPS15 RPS15A RPS16 RPS2 RPS20 RPS23 RPS25 RPS4X RPS6KA3 RPS8 RPS9 RRBP1 RSU1 RTN4 RTN4RL2 RUVBL1 S100A11 S100A12 S100A14 S100A4 S100A7 S100A8 S100A9 S100P SAA1 SAA4 SAMD4B SAMD9L SAR1A SAXO6 SBSN SCARF1 SCG2 SCG3 SCGB1A1 SDC4 SDF4 SDK1 SDK2 SEC22B SEC23IP SELE SELENBP1 SELENOP SELL SELP SEMA3F SEMA4B SEMA4D SEMA6D SEMA7A SEMG1 SEMG2 SEPTIN7 SERPINA1 SERPINA10 SERPINA11 SERPINA3 SERPINA4 SERPINA5 SERPINA6 SERPINA7 SERPINB1 SERPINB10 SERPINB12 SERPINB3 SERPINB9 SERPINC1 SERPIND1 SERPINE1 SERPINE2 SERPINF1 SERPINF2 SERPING1 SERPINH1 SEZ6L SEZ6L2 SF3B3 SFPQ SFTPA2 SFTPB SFTPD SH3BGRL SH3BGRL2 SH3BGRL3 SH3GL1 SHBG SHH SIAE SIRPA SIRPB1 SKAP2 SKP1 SLC25A3 SLC25A5 SLC29A1 SLC2A1 SLC38A10 SLC3A2 SLC4A1 SLITRK1 SLMAP SLPI SLURP2 SMAP2 SMPD1 SMPDL3A SMU1 SNAP23 SNCA SND1 SNED1 SNX1 SNX12 SOD1 SOD2 SOD3 SORT1 SPARC SPARCL1 SPINK5 SPINT1 SPON1 SPON2 SPP1 SPP2 SPTA1 SPTAN1 SPTB SPTBN1 SPTBN5 SPTLC2 SRGN SRI SRSF3 SRSF7 SSC4D SSC5D SSRP1 ST13 ST14 ST3GAL6 ST6GAL1 ST6GALNAC1 ST8SIA4 STAB1 STAG1 STAT1 STC2 STIP1 STK17A STK24 STK39 STOM STRIP1 STT3A STX7 STXBP2 SUCLG1 SULF2 SUMO3 SUSD1 SUSD5 SVEP1 SVIP SYK SYNCRIP SYTL4 TACSTD2 TAF15 TAGLN2 TAGLN3 TALDO1 TANGO2 TARBP1 TARDBP TBCA TBCB TBX5 TCN2 TCP1 TCTN3 TF TFF2 TFPI TFRC TGFB1 TGFB1I1 TGFBI TGFBR3 TGM1 TGM2 TGM3 TGOLN2 THBS1 THBS2 THBS3 THBS4 THRAP3 THY1 TIE1 TIMP1 TIMP2 TJP2 TKFC TKT TLN1 TM9SF3 TMBIM1 TMED9 TMEM132A TMEM132C TMEM40 TMOD1 TMOD3 TMPO TMX3 TNC TNFRSF10C TNFRSF21 TNN TNRC18 TNXB TOM1L2 TOPBP1 TOR3A TPD52L2 TPI1 TPM1 TPM3 TPM4 TPT1 TRAP1 TREML1 TREML2 TRHDE TRIM28 TROAP TRPC4 TRPM1 TSBP1 TSG101 TSKU TSPAN14 TSPAN32 TSPAN9 TST TTC1 TTR TUBA1B TUBA4A TUBA8 TUBB TUBB1 TUBB4B TUFM TWF2 TXN TXNDC15 TXNDC17 TXNDC5 TXNL1 TXNRD2 TYMP UBA1 UBA7 UBB UBE2I UBE2K UBE2L3 UBE2M UBE2N UBE2V1 UCHL3 UFC1 UGDH UGGT1 UGP2 UMOD UNC13D UROC1 UROD USP14 USP7 VAMP5 VAMP7 VAMP8 VAPA VAPB VASN VASP VAT1 VCAM1 VCAN VCL VCP VDAC1 VDAC3 VEGFC VGF VIM VNN1 VPS29 VSIG4 VSIR VTA1 VTN VWF WARS1 WAS WBP2 WDR1 WFDC2 WFIKKN2 WIPF1 XPNPEP1 XPNPEP2 XPO5 XYLT2 YBX1 YEATS2 YWHAB YWHAE YWHAG YWHAH YWHAQ YWHAZ ZBED6 ZNF324 ZNF639 ZNF705D ZYG11B ZYX
Column: EXP2-5-270015-s003.xlsx-IgM-H_vs_Control-Gene_Symbol

Genes (7): BCAS2 CD72 GAPDH LAS1L NFAT5 REXO5 RPS6KA5
Column: EXP2-5-270015-s004.xlsx-Human_PCR_primer_sequences-Gene

Paper: PMC12199426
